Paper: PMC10348483
Gene lists read by software from the paper's tables and supplementary files (Rummagene). Names were converted to human gene symbols, whatever the organism studied; row order is not kept.

Column: DataSheet_1.pdf-0-Gene
Caption: were designed using the Universal Probe Library (UPL) software (Roche Diagnostics, Basel, Switzerland) ( **Supplementary Table 1**)  Click here for additional data file
Genes (13): ANXA1, CXCL2, CXCL8, DUSP6, GAPDH, HMGCS2, HSPA5, MMP3, MMP7, SPRR2A, ULBP1, ULBP2, ULBP3
